Gene lists read by software from the paper's tables and supplementary files (Rummagene). Names were converted to human gene symbols, whatever the organism studied; row order is not kept.

Genes (155): PLIN1, RXRB, ACOX2, ELOVL3, RXRG, PLIN2, PPT2, EHHADH, SLC27A1, AQP7, ACAA2, PPARD, PCYOX1, DHCR7, FASN, ACADVL, UBC, ACSF3, ACSL3, SLC27A4, FABP7, NUS1, APOC3, CBR4, ELOVL6, MVK, HADHA, NSDHL, GK2, FDFT1, FABP4, APOA5, APOA2, GGPS1, CPT1C, MMP1, DBI, CYP24A1, CD36, TM7SF2, HACD2, PPT1, HSD17B8, ACADSB, ACAA1, ECHS1, FABP1, SCD5, SCD, OXSM, DHDDS, HSD17B7, FABP3, SOAT1, ICMT, MVD, ACAT1, FABP6, LPL, ELOVL2, CYP27B1, ACOX3, PLTP, BAAT, ACOX1, PPARA, GK, DHCR24, MECR, FABP5, ACSBG2, ACSL1, ELOVL1, SLC27A2, OLR1, ME1, SQLE, CPT2, PCK1, SLC27A6, ACOT4, ACOT1, ANGPTL4, CYP51A1, PMVK, HADH, ZMPSTE24, LBR, CYP7A1, RXRA, PCK2, ACAT2, ELOVL7, HMGCR, AQP7B, ELOVL4, PDSS2, APOA1, PDSS1, PLIN5, HSD17B4, ACADL, ACSL6, HACD4, FNTB, CYP2R1, CHURC1-FNTB, HACD1, TECR, SLC27A5, HTD2, FDPS, ACSBG1, ME3, HACD3, CEL, FADS2, SORBS1, ACSL5, RCE1, SOAT2, MCAT, PDPK1, HMGCS1, IDI1, CPT1A, SCP2, LSS, NR1H3, HMGCS2, CYP8B1, EBP, PLIN4, ACSL4, CYP27A1, ACOT7, ILK, FADS1, ACOT2, IDI2, UCP1, FABP2, HSD17B12, ACADM, ELOVL5, HADHB, ACACA, FNTA, SC5D, MSMO1, ADIPOQ, CPT1B, PPARG, ACADS, LIPA
Column: ppat.1012555.s013.xlsx-Lipid_biosynthesis_and_metaboli-Total

Genes (70): TKFC, MAPK9, IFNA14, ATG12, ATG5, MAPK13, TRIM25, OTUD5, NFKBIA, IFIH1, IFNA13, IRF3, TNF, NFKBIB, AZI2, IFNA21, TBKBP1, RELA, MAP3K1, TBK1, IFNA10, RIGI, MAPK14, IL12B, CXCL10, ISG15, CASP8, IFNA6, IKBKB, MAPK10, RIPK1, TRAF2, TRAF3, RNF125, IFNA4, MAP3K7, MAPK11, IFNK, TRADD, MAPK8, IFNA17, MAVS, IFNA8, IFNA2, IFNW1, IFNA1, DHX58, IKBKG, CXCL8, TRAF6, NFKB1, NLRX1, IFNA5, CYLD, PIN1, STING1, DDX3X, IFNA16, MAPK12, IFNB1, CHUK, FADD, SIKE1, CASP10, IL12A, IFNE, TANK, IRF7, IFNA7, IKBKE
Column: ppat.1012555.s013.xlsx-Innate_immune_sensing-RIG-I-like_receptor_signaling_pathway; ppat.1012555.s015.xlsx-Innate_immune_sensing-RIG-I-like_receptor_signaling_pathway

Genes (184): CARD18, MAPK10, TAB1, IFNA13, NFKB1, NLRC4, CCL5, IFNA7, IFNA10, VDAC1, IFNB1, CXCL8, RELA, TRAF3, MAP3K7, NLRP7, GBP1, JAK1, P2RX7, MAP1LC3B2, ATG16L1, NLRX1, IFNA6, NAIP, GBP4, RNF31, TXN2, TXN, IFNA17, IFNA2, CXCL1, IFNA1, GBP2, NFKBIB, MFN2, GBP7, IFI16, ANTXR1, DEFA1B, PLCB1, GABARAP, CASP4, MAP1LC3A, MAP1LC3B, DHX33, IRF7, CARD16, XIAP, GABARAPL2, OAS2, GBP3, BCL2, CASP8, PSTPIP1, IRF3, NFKBIA, CCL2, IRAK4, CTSB, TYK2, TRAF2, MAPK12, GABARAPL1, CHUK, GPRC6A, OAS3, TRPM7, MAPK9, ITPR2, DEFA5, IKBKE, TRIP6, BRCC3, TLR4, ITPR3, SHARPIN, IFNA5, CYBB, MAPK8, RIPK1, RIPK3, TBK1, TRAF6, MAPK11, IFNA8, MAPK3, RBCK1, NEK7, STAT1, IFNA14, DEFA6, PLCB4, IL18, IL6, NOD2, BCL2L1, OAS1, MAP1LC3C, CASR, DEFB103B, ATG5, VDAC2, DEFA1, IKBKG, DEFB103A, MEFV, YWHAE, NLRP1, HSP90AA1, FADD, MCU, TRAF5, PYDC5, CXCL3, TRPM2, RHOA, PKN1, NLRP12, TP53BP1, CARD6, PYCARD, NOD1, IL1B, TANK, IFNAR1, STING1, PYDC2, PYDC1, PANX1, STAT2, CXCL2, TAB2, HSP90AB1, IRF9, TXNIP, IFNA4, TRPV2, ERBIN, ATG12, PLCB2, DEFA4, VDAC3, TNF, RNASEL, MAPK14, CARD9, AIM2, CASP1, NAMPT, CASP5, IKBKB, MFN1, NLRP3, ANTXR2, CARD8, PRKCD, BIRC3, TICAM1, SUGT1, CASP12, MAPK13, DEFA3, NLRP6, ITPR1, BIRC2, MYD88, PKN2, MAPK1, DEFB4A, CAMP, JUN, GSDMD, TAB3, GBP5, PLCB3, TNFAIP3, DEFB4B, RIPK2, IFNA21, IFNAR2, CYBA, IFNA16, DNM1L, MAVS
Column: ppat.1012555.s013.xlsx-Innate_immune_sensing-NOD-like_receptor_signaling_pathway

Genes (63): IFNA17, MAVS, IFNA10, CCL5, POLR2F, IRF3, IL6, CCL4, IL33, IL18, IKBKE, CGAS, AIM2, ZBP1, IFNA14, POLR2L, NFKB1, POLR2E, IFNA6, IFNA4, CXCL10, POLR3GL, IKBKB, PYCARD, POLR3E, POLR3B, IRF7, POLR3K, CCL4L2, IFNA8, STING1, TBK1, POLR3F, IFNA5, POLR2H, RIPK1, POLR3G, POLR1C, IFNA1, IKBKG, IFNA13, POLR3A, POLR3C, RIGI, CASP1, ADAR, CCL4L1, CHUK, NFKBIA, POLR1D, RIPK3, NFKBIB, IFNA16, RELA, POLR2K, IL1B, TREX1, POLR3H, IFNA7, IFNA21, POLR3D, IFNB1, IFNA2
Column: ppat.1012555.s013.xlsx-Innate_immune_sensing-Cytosolic_DNA-sensing_pathway; ppat.1012555.s015.xlsx-Innate_immune_sensing-Cytosolic_DNA-sensing_pathway

Genes (104): MAP2K2, CTSK, MAP2K4, TLR6, TLR8, IL12B, MAP2K6, AKT3, JUN, STAT1, PIK3CB, CXCL10, LY96, TIRAP, IKBKE, TLR2, TLR7, TNF, RIPK1, IFNA21, IFNA13, MAP2K3, IFNA10, MAPK3, IFNA5, MAPK9, IL12A, CCL4L1, IL1B, IFNA16, CD86, FADD, TAB1, FOS, MAPK1, IFNA14, TAB2, PIK3R1, AKT1, TLR4, CXCL11, CD14, IFNA1, IKBKG, TBK1, IRF3, MAPK14, CCL5, IKBKB, CD80, MAP2K7, IFNA6, IFNA4, IRF5, IFNA8, MAPK13, IFNA7, MAP3K7, SPP1, RAC1, PIK3R2, IRAK4, CCL4, MYD88, IFNA2, MAP2K1, CASP8, CCL3L3, RELA, IRAK1, TICAM1, IFNAR2, IRF7, CHUK, PIK3CD, TLR1, MAPK12, CCL3L1, AKT2, TLR9, TICAM2, IFNAR1, IL6, TRAF3, TOLLIP, IFNA17, CXCL9, CD40, NFKB1, MAPK8, CCL4L2, MAP3K8, IFNB1, CXCL8, PIK3CA, TRAF6, MAPK11, TLR5, CCL3, TLR3, LBP, MAPK10, PIK3R3, NFKBIA
Column: ppat.1012555.s013.xlsx-Innate_immune_sensing-Toll-like_receptor_signaling_pathway; ppat.1012555.s015.xlsx-Innate_immune_sensing-Toll-like_receptor_signaling_pathway

Genes (276): IFNA6, IFI16, VDAC2, PIN1, CARD16, POLR1C, GBP2, GBP7, POLR3E, IRAK1, CCL3, TLR3, TRAF6, CCL5, VDAC1, CASP4, GBP1, AKT2, TNFAIP3, PIK3R2, MAP2K4, IFNA13, CXCL9, CXCL3, DEFA4, ZBP1, SUGT1, CCL3L3, TRPM2, CCL4L1, TAB1, DEFB4A, BCL2L1, POLR3GL, CASP10, PYDC5, IL12A, OTUD5, RHOA, POLR2F, LY96, MEFV, PIK3CA, GSDMD, POLR3G, STAT1, TANK, IFNA14, PRKCD, IKBKE, CARD18, TLR8, SPP1, IFNA16, MAP3K8, CTSK, RIPK1, ADAR, VDAC3, TRPM7, PYCARD, RIPK3, TP53BP1, TICAM1, CARD6, DEFA6, IFNB1, NLRP1, IFNE, PKN1, NEK7, RBCK1, BIRC2, MAP2K7, MAP1LC3B, NLRP7, TICAM2, MAPK3, CYLD, CD14, FOS, RNF31, POLR3C, NAIP, TLR5, IL12B, IRF3, IFNA7, PLCB4, NAMPT, IL33, AKT1, IFNA8, NFKBIB, ITPR2, MAP1LC3B2, PLCB3, SIKE1, CASP1, IKBKG, NFKBIA, AZI2, PIK3R3, CASP8, NOD1, MAP1LC3A, IFNAR2, POLR3F, POLR3K, HSP90AB1, GPRC6A, TBK1, NLRX1, CYBA, ATG16L1, NLRP12, CAMP, GABARAP, IRF9, DEFA5, MAP2K3, RIPK2, MAPK1, ERBIN, NLRP6, DDX3X, ATG5, OAS2, PIK3R1, RIGI, PSTPIP1, CCL2, TXNIP, ITPR3, TLR7, TYK2, POLR2K, TXN2, MAPK11, IRF7, MAPK10, GABARAPL2, PLCB1, HSP90AA1, IFNW1, RELA, NLRC4, TRIM25, TXN, SHARPIN, TRIP6, PYDC1, DNM1L, CXCL8, CASP5, IFNK, MFN1, JUN, MAP2K6, IFNA4, DEFA1B, NOD2, AIM2, TLR2, MAPK14, POLR1D, CCL4, DEFA3, TREX1, ANTXR2, CXCL1, CD80, BCL2, CXCL10, IL18, IFNA17, RNF125, POLR2L, MAP2K1, CHUK, IKBKB, IL6, PKN2, POLR3A, TRAF5, PYDC2, IL1B, TNF, DEFB103A, ISG15, CCL4L2, MFN2, CCL3L1, TAB3, CASP12, GBP4, TLR1, IFIH1, CXCL11, TAB2, MAPK8, RAC1, TLR6, TRPV2, IRF5, CXCL2, DHX33, POLR2E, TLR4, JAK1, POLR3B, AKT3, GBP3, CD86, MAPK13, CTSB, TLR9, IFNA10, MAP1LC3C, POLR3H, IFNA21, TRADD, MAPK9, CD40, IFNA1, ANTXR1, OAS1, IFNA5, DEFB103B, FADD, ATG12, STING1, DEFB4B, TIRAP, P2RX7, DHX58, PANX1, PLCB2, MAVS, BRCC3, TRAF2, MYD88, RNASEL, IFNAR1, CGAS, STAT2, CYBB, IRAK4, MCU, PIK3CB, DEFA1, XIAP, POLR2H, PIK3CD, BIRC3, POLR3D, CARD9, LBP, YWHAE, ITPR1, CARD8, GABARAPL1, CASR, IFNA2, TOLLIP, MAP3K7, OAS3, MAP2K2, MAPK12, NFKB1, TRAF3, MAP3K1, GBP5, TBKBP1, NLRP3, TKFC
Column: ppat.1012555.s013.xlsx-Innate_immune_sensing-Total

Genes (171): IFNA7, CHUK, XPO1, PIK3CD, NXF2B, IFNA8, FADD, CPSF4L, IL18, PYCARD, RNASEL, TMPRSS2, OAS2, RELA, BCL2L2-PABPN1, FAS, TLR7, CDK6, APAF1, CREBBP, IFNA5, IKBKG, MAP2K1, HLA-DRB1, TPSD1, SOCS3, PRSS2, PRSS3, IRAK4, EP300, IFNA17, CASP8, IL1A, JAK1, NUP98, IL12B, IFNB1, PABPN1, IFNA2, SLC25A6, HLA-DOA, NLRP3, IFNA16, TNFRSF1A, KPNA7, IFNAR2, DNAJC3, OAS1, CALCOCO2, KPNA6, CASP9, CCL5, TRAF3, IFNA4, IFNGR1, KPNA1, AKT3, IRF9, SLC25A4, IL1B, HLA-DQB1, EIF2AK2, RAE1, NFKBIA, HLA-DPA1, IFNGR2, OAS3, RAB11A, RAF1, NXF1, TRADD, SLC25A31, IL6, TMPRSS11D, NXT1, MAVS, AKT1, JAK2, CPSF4, CDK4, BID, VDAC1, HLA-DQA2, CXCL8, IFNA10, CCND3, RIGI, IRF7, TPSAB1, HLA-DRA, DNAJB1, IFNA1, IRF3, TNFRSF10A, CXCL10, NXF3, RSAD2, AKT2, EIF2S1, IFNA14, PIK3R3, KPNA2, CASP1, TRIM25, TNFRSF10B, MAPK3, NFKB1, KPNA5, PIK3R2, IKBKB, ICAM1, TLR4, TMPRSS4, IFNA6, HLA-DOB, MX2, TNF, PRKCA, CYCS, ACTB, NFKBIB, PABPN1L, BAK1, IL33, HLA-DQA1, TPSB2, HNRNPUL1, TICAM1, PIK3CA, CASP3, HLA-DMB, CCL2, IKBKE, STAT2, PRKCB, MYD88, TLR3, CIITA, IFNAR1, NXT2, RAB11B, FASLG, STAT1, IFIH1, IFNG, TNFSF10, HLA-DPB1, ADAR, PML, PIK3R1, IFNA21, ACTG1, TBK1, PLG, NLRX1, IL12A, SLC25A5, MAP2K2, BAX, HLA-DRB4, HLA-DRB5, NXF2, MX1, FDPS, HLA-DMA, MAPK1, IFNA13, PRSS1, HLA-DRB3, PIK3CB, TYK2
Column: ppat.1012555.s013.xlsx-Viral_infection-Influenza_A; ppat.1012555.s015.xlsx-Viral_infection-Influenza_A

Genes (156): IFNB1, CHUK, NRAS, IFNA10, PIK3R2, SOS1, IFIT1, CLDN34, TBK1, IFNA13, CLDN10, IFNA16, YWHAG, IFNA4, OAS2, E2F1, E2F2, CLDN16, BRAF, TLR3, CLDN9, IFNA17, PPARA, CLDN25, FADD, IKBKG, IFNA6, EIF3E, AKT2, CLDN17, GSK3B, EGFR, BID, CLDN6, YWHAB, CLDN5, LDLR, PIK3CB, YWHAQ, MX2, RIPK1, RAF1, PPP2CB, IFNG, RSAD2, CLDN7, YWHAZ, PPP2R2D, OAS1, CLDN22, CLDN15, IFNA14, MYC, TRAF6, CD81, OAS3, EIF2AK3, YWHAE, TRADD, EIF2AK1, PIK3R1, CLDN3, CDK4, YWHAH, GRB2, CFLAR, CLDN19, CLDN18, RIGI, MAP2K2, SCARB1, APAF1, CASP3, BAX, IFNA1, FASLG, TNF, IKBKE, TNFRSF1A, AKT1, CLDN1, CLDN14, RNASEL, EIF2AK2, KRAS, IFNA8, STAT1, BAD, PIK3CD, CYCS, ARAF, CLDN24, PPP2R2A, NFKB1, FAS, EGF, OCLN, EIF2AK4, TRAF3, STAT2, IFNAR1, RELA, CDK6, PIAS1, IFNA5, NFKBIA, MAVS, CDK2, IFNA7, AKT3, STAT3, CLDN23, IFNA21, CCND1, SOCS3, MX1, PIK3R3, TP53, CLDN8, CTNNB1, IKBKB, JAK1, IFNA2, SOS2, HRAS, RB1, E2F3, IRF9, CASP9, IFIT1B, PPP2R2B, NR1H3, PIK3CA, MAPK1, MAP2K1, RXRA, BAK1, CASP8, PPP2R2C, IRF7, CXCL10, CLDN4, TICAM1, CLDN11, PSME3, PPP2CA, TRAF2, PPP2R1A, CDKN1A, MAPK3, IRF3, CLDN2, PPP2R1B, EIF2S1, IFNAR2, CLDN20
Column: ppat.1012555.s013.xlsx-Viral_infection-Hepatitis_C

Genes (139): HSPA8, IL1A, HSPA6, IL2RB, EIF2AK3, IFNAR1, TRAF3, CSNK2A1, TP53, BCL2, FASLG, HSPA1L, TAB2, PIK3R3, HSPA1A, OAS2, TNFAIP3, IRF3, MYD88, JAK3, IFNA13, IFNA16, BAX, JAK1, HSPA1B, JUN, CLEC4M, TLR2, IKBKB, IL2RG, CCNE2, EIF3H, IFNA14, FOS, STAT3, IFNA10, CD46, TLR4, IKBKE, NFKBIA, IL2RA, IFNA21, CASP8, OAS3, TRAF6, MAPK8, IL12A, IFNA6, HSPA2, PIK3CD, IRAK1, TP73, IRAK4, CD3G, CDK6, CASP9, EIF2AK4, MAPK9, CASP3, NFKBIB, IFNA1, BAK1, RACK1, STAT5A, EIF2AK2, PIK3R2, PIK3R1, TLR9, CD28, PIK3CB, MX1, MX2, STAT1, AKT1, IFNA4, TRADD, ADAR, BCL2L1, CD3D, IFNA2, TLR7, CCND1, IL12B, NFKB1, TYK2, CD3E, MSN, EIF2S1, MAP3K7, AKT3, BID, IFIH1, STAT5B, GSK3B, CSNK2B, IFNA8, CCND3, IL2, IL1B, IKBKG, AKT2, CSNK2A3, FAS, CBLB, IFNA17, PIK3CA, IRF9, MAVS, CDK2, BAD, RAB9B, IFNB1, CCNE1, IL6, FCGR2B, CCND2, SLAMF1, RELA, CSNK2A2, OAS1, IFNA7, MAPK10, IFNAR2, APAF1, RCHY1, RAB9A, CHUK, CDKN1B, CD209, STAT2, FADD, TBK1, RIGI, CDK4, CYCS, IFNA5, IRF7, EIF2AK1, BBC3
Column: ppat.1012555.s013.xlsx-Viral_infection-Measles

Genes (231): RPL6, C2, IFNA14, IFNA5, MMP1, IFNA7, JAK1, IKBKG, RPL22, RPL15, TMPRSS2, RPL13A, IL6ST, EIF2AK2, RPS21, RPL36A, MAPK13, FCGR2A, RPS4X, RPL23A, IFNA8, C6, RPL31, TNFRSF1A, MAPK12, RPL10, MAPK8, RPL35, RPLP1, NFKBIA, RPL38, IFNA4, CXCL8, PIK3R2, F13A1, IFNAR2, IL6R, RPS15A, RPS10-NUDT3, EGFR, RELA, PIK3R3, TLR8, TNF, RPS28, SELP, C3AR1, RPL26L1, CHUK, RPS20, MAVS, MBL2, CASP1, MAP3K7, RPL27A, C1QA, MASP2, C5AR1, IL6, ADAR, MAS1, PIK3CA, IFNA1, IL12B, IFNA2, RPL23, RPL17-C18orf32, C1QB, TRAF6, IRAK4, MX2, IFNAR1, ADAM17, RPL39, RPL17, PRKCA, RPS14, NRP1, C9, C8B, MX1, RPL36A-HNRNPH2, RSL24D1, RPS25, FGA, OAS2, RPL5, RPL30, UBA52, RPL13, OAS3, PRKCG, RPS13, IFNA6, RPS15, RPL12, RPS16, OAS1, RPL3L, RPS4Y2, PLCG1, TBK1, RPS23, F2, FOS, ISG15, RPLP0, RPS4Y1, RPL37A, C5, TLR7, CSF2, RPL32, PIK3R1, RPS11, MMP3, C1R, F13B, RPLP2, IL12A, MAPK3, IRF9, RPL10A, TLR2, C8A, C4B, RPL8, CGAS, RPL10L, PLCG2, RPL24, RPL14, RPS27A, RPS3, RPL36AL, TRAF3, RPS27, RPS5, PIK3CD, C8G, RPS8, CCL2, IKBKB, IFNB1, TLR4, RPL7A, MAPK14, RPL7, IFNA10, MASP1, STAT1, RPS7, RPL36, RPL34, IL2, RPL29, RPL19, IRF3, STAT3, RPS19, MAPK1, NFKBIB, C7, C1QC, RPL9, RPS29, RPL11, RPS9, RPS10, NLRP3, RPS26, IL1B, CXCL10, RPSA, MYD88, RPL41, PIK3CB, RPL28, FGG, RPL18A, RPL3, LOC102723407, RPL4, CFB, ACE2, IFIH1, RPL22L1, CYBB, RPL18, MAPK10, IKBKE, RPS12, VWF, TLR3, RPS3A, CSF3, MAPK11, AGTR1, RPL26, RPL27, IFNA13, STAT2, TYK2, SYK, MAPK9, IFNA21, RPS6, STING1, JUN, FAU, RPS18, CFD, RPL21, NFKB1, RPL35A, IRAK1, PRKCB, RPS17, IFNA17, RPL37, HBEGF, C3, C4A, IFNA16, RPS24, RPS2, ACE, C1S, RPS27L, RIGI, FGB
Column: ppat.1012555.s013.xlsx-Viral_infection-Coronavirus_disease

Genes (202): IFNA2, HLA-DPB1, IRF3, PSMC4, HLA-C, CD247, CASP9, E2F3, FCER2, IFNA1, CDK2, MAP3K14, PSMC3, IFNA8, MAPK8, BCL2L11, HLA-DOA, TRAF5, JAK1, HES1, LYN, IFNA17, CDK4, ENTPD8, TP53, MAP2K4, RBPJL, APAF1, IFNA7, HLA-DRB4, IL6, TNF, CDK6, MDM2, IFNA14, IFNB1, CDKN1B, MAPK12, OAS3, IFNA4, IRAK1, IRF7, PSMD11, GADD45G, STAT3, E2F2, HLA-DQB1, USP7, RIPK1, ADRM1, HLA-DRB5, TRAF3, PIK3CB, RB1, HLA-DRA, CD3G, TRAF2, HLA-DMB, SEM1, SIN3A, NEDD4, HLA-DRB3, IFNAR1, TBK1, PSMC5, HLA-DQA1, E2F1, FADD, MAPK11, PDIA3, IFNA16, CCND1, TAB1, JUN, CDKN1A, VIM, PIK3R1, BAX, HLA-E, CD44, RBPJ, MAPK13, PSMD4, MAP3K7, GADD45A, PSMD8, HLA-F, HLA-DPA1, TYK2, HLA-B, NFKBIA, PIK3R2, CASP8, IKBKE, CCNE2, BTK, IFNA5, OAS2, SKP2, STAT2, CYCS, CIRSR, MAPK14, JAK3, ICAM1, CCND2, IKBKB, AKT2, MYC, PSMD2, HLA-DQA2, CCNA2, RELB, PSMD6, PSMD3, PSMD12, IFNAR2, ENTPD1, PIK3R3, OAS1, TAP2, PSMC6, NFKBIB, B2M, CXCL10, MAP2K7, TRADD, PSMD1, NFKB1, HLA-DOB, PSMD7, AKT1, CR2, IRAK4, HDAC2, CHUK, PSMD13, RIGI, MAVS, IKBKG, CCNA1, NFKBIE, CD3E, BAK1, CD58, CCND3, MYD88, RELA, CD40, IRF9, TAPBP, ISG15, MAP2K6, PLCG2, PSMC1, TLR2, HLA-G, PIK3CD, SNW1, TAB2, LOC102723407, ITGAL, CCNE1, HLA-A, RUNX3, EIF2AK2, MAP2K3, NCOR2, IFNA21, BID, NFKB2, PSMC2, IFNA10, STAT1, PSMD14, HDAC1, GADD45B, ENTPD3, CD3D, RAC1, IFNA13, AKT3, SYK, CD19, MAPK9, CALR, HLA-DRB1, TRAF6, MAPK10, SAP30, POLK, HLA-DMA, FAS, TAP1, SAP30L, CASP3, DDB2, TNFAIP3, BLNK, BCL2, PIK3CA, IFNA6
Column: ppat.1012555.s013.xlsx-Viral_infection-Epstein-Barr_virus_infection

Genes (162): KRAS, MAP2K2, IFNA7, PRKCG, ELK1, ATF2, NFKB1, BAX, PIK3R2, TRAF3, CASP9, ATF6B, MAP2K6, IFNA6, BRAF, IFNA8, TYK2, TGFBR1, CCNA1, JAK1, CREB3, CREB3L1, MYD88, STAT1, JAK3, TNF, VDAC3, CASP12, YWHAZ, TIRAP, SLC10A1, E2F3, PTK2B, MMP9, TAB1, STAT5B, PIK3CD, GRB2, STAT6, PIK3R3, CREB3L3, RELA, ARAF, CREB3L4, TBK1, NFATC1, BID, MAPK1, CREB1, DDB1, FAS, E2F2, MYC, TGFB1, IFNA13, IFNB1, IL6, AKT3, NFATC3, EGR2, CCNE2, CASP8, ATF4, MAP2K1, SMAD3, BAD, AKT2, JUN, DDB2, TLR3, EGR3, IKBKE, IFNA10, IFNA2, NRAS, STAT5A, RB1, STAT4, PRKCB, CREB5, APAF1, BCL2, IFNA5, MAP3K1, TLR4, MAP2K7, CCNE1, IFNA16, TP53, NFKBIA, YWHAB, IRF3, IFNAR1, PRKCA, NFATC4, DDX3X, MAP2K4, FADD, TAB2, ATP6AP1, IFIH1, MAPK12, IFNA17, TICAM1, MAPK8, NFATC2, MAPK11, CCNA2, IFNA1, SMAD4, MAPK14, TGFBR2, PCNA, TRAF6, CYCS, MAPK10, MAVS, MAP3K7, BIRC5, SRC, IKBKB, HRAS, E2F1, FOS, IRAK1, SOS2, PIK3R1, EP300, CDKN1A, PIK3CB, IRAK4, IFNA4, RAF1, IRF7, TGFB2, CASP10, IFNA14, RIGI, CXCL8, MAPK3, FASLG, JAK2, MAPK13, CHUK, STAT3, CREBBP, PIK3CA, AKT1, TGFB3, TLR2, IFNA21, MAP2K3, SOS1, CDK2, CREB3L2, YWHAQ, HSPG2, STAT2, TICAM2, MAPK9, IKBKG, CASP3
Column: ppat.1012555.s013.xlsx-Viral_infection-Hepatitis_B

Genes (212): PLCG2, BAK1, RAC1, MAPK3, PPP3CA, GNB4, FBXW11, TRIM5, WEE1, TAP2, MAP2K3, GNB5, PPP3R1, CALML5, AKT2, AP1G1, PRKCG, TAB2, MAP2K2, CHEK1, HLA-A, DCAF1, APOBEC3H, HLA-B, CD4, WEE2, DDB1, IFNA7, ELOC, PRKCA, KRAS, AKT3, FASLG, PAK1, JUN, APOBEC3C, GNG3, IKBKB, MAP3K7, TNFRSF1A, APOBEC3F, CASP8, AP1M2, GNAO1, AKT1, PIK3R2, AP1G2, IRAK1, PIK3CD, TNFRSF1B, CALML3, PAK6, ELOB, CALML6, AP1S3, GNGT2, LIMK1, CDC25C, CALM2, GNG5, SAMHD1, ITPR2, BTRC, GNA11, CALM3, PXN, APOBEC3A_B, MAP2K6, TRADD, IFNA2, APOBEC3B, PPP3R2, STING1, GNG4, CHUK, IFNA17, PTK2B, MAPK9, HLA-C, PIK3R3, MAPK1, IFNA16, IFNA8, FADD, CCNB3, APOBEC3G, GNG8, AP1S1, CDK1, HRAS, CD3E, B2M, NFKB1, CRK, IFNA6, HLA-E, MAPK11, CUL4A, GNG2, MAPK10, GNAI1, RBX1, MAPK8, MAPK14, GNG11, PAK2, CUL5, SKP1, PDIA3, CALML4, BCL2, LIMK2, BUB1B-PAK6, TBK1, MYD88, MTOR, PAK4, GNB2, ATM, IRAK4, BCL2L1, FOS, CD3G, IRF3, GNAI2, CCR5, RIPK1, PIK3CB, CUL4B, RAF1, HLA-G, FAS, TRAF5, GNB3, TRAF6, CASP9, GNB1, CD247, CRKL, IFNA4, TLR4, MAPK13, CGAS, APOBEC3D, GNG7, AP1M1, BID, ITPR1, AP1B1, PAK3, GNG10, CD3D, TLR2, ATR, TNF, GNG12, RAC3, IFNA5, PPP3CB, RPS6KB1, IFNA21, MAP2K7, NFATC4, CALM1, TAPBP, PIK3CA, CASP3, RPS6KB2, BAX, CCNB1, PTK2, NFKBIA, NFATC1, RAC2, RELA, GNG13, HLA-F, NFATC2, PPP3CC, TAP1, PLCG1, GNGT1, GNAQ, CFL2, PIK3R1, IFNA13, APOBEC3A, IFNA1, MAPK12, RNF7, PRKCB, TAB1, NFATC3, ITPR3, CALR, PAK5, CFL1, IFNA10, CXCR4, GNAI3, IFNA14, BST2, IKBKG, AP1S2, BAD, NRAS, CUL1, CYCS, IFNB1, MAP2K1, TRAF2, CCNB2
Column: ppat.1012555.s013.xlsx-Viral_infection-HIV-1_infection

Genes (331): WNT8B, FZD3, IFNAR1, EGFR, IKBKE, HLA-G, ITGA9, CREB3L1, ATP6V0D2, RBL1, COL1A1, CDK4, MDM2, CDK2, PDGFRB, FASLG, CCNE2, CTNNB1, CREB3L4, NFKB1, WNT11, PTK2, TNFRSF1A, TBP, CREB3, BAD, THBS1, COL4A2, HES6, HLA-F, BAX, WNT5B, HES4, RHEB, GSK3B, ATP6V1C1, ATP6V1G3, PPP2R5E, DLG1, CREBBP, WNT8A, TP53, ISG15, IFNA8, PPP2R2D, CASP8, HRAS, WNT7A, HLA-A, PTGER4, WNT2, MAML2, EIF2AK2, WNT5A, ATP6V1H, BCAP31, FN1, WNT2B, STAT1, TSC2, IKBKB, ATP6AP1, PARD6B, MTOR, PPP2CB, THBS3, APC2, WNT3, OASL, NOTCH1, IRF1, ATP6V0A1, LAMC2, JAG1, VWF, AXIN2, PPP2R2B, COL6A5, CCNE1, WNT7B, AXIN1, COL9A1, TCF7, HES7, ATP6V1F, SOS1, DVL2, E2F1, TADA3, HES5, IRF3, IFNA10, PARD3, AKT2, WNT9B, HEYL, CCNA2, TLR3, IFNA16, ITGA1, TYK2, LAMC3, EIF4EBP1, ITGB4, ITGA11, LAMB3, NRAS, MAGI1, ATP6V0A4, LAMA5, FADD, IRF9, HLA-B, TNN, VTN, PPP2R1A, PARD6A, MX2, ATM, CDKN1A, AKT1, MAP2K1, LAMB1, WNT3A, GRB2, IFNA4, LLGL2, PALS1, HDAC2, AKT3, WNT4, TCIRG1, PXN, FZD4, PSMC1, RB1, PRKCZ, RBPJL, TRAF3, JAK1, CASP3, PRKACB, FZD10, LAMC1, ITGA6, FAS, IFNAR2, SPP1, ITGA3, FZD9, PPP2R3B, IFNA7, PARD6G, ATP6V1D, MAPK3, PIK3R1, COMP, PSEN1, COL6A3, HES1, CDKN1B, COL6A2, VEGFA, COL4A6, IFNA21, HES2, CHD4, COL9A3, WNT9A, FZD6, MAML1, HEY2, THBS2, LLGL1, TUBG1, ATP6V1E1, PPP2R3A, LAMB4, BAK1, COL4A4, CREB3L2, ITGB8, ATP6V0B, APC, ITGA10, IFNB1, TBPL1, CHAD, IFNA1, PPP2R5B, IFNA13, PPP2R1B, ATP6V0C, LFNG, FZD8, KRAS, FZD1, HLA-E, ITGA7, FOXO1, CSNK1A1L, ITGA8, DLG3, LAMB2, COL6A6, LAMA3, MAP2K2, CREB1, NHERF1, PIK3CA, CDK6, ATR, ITGB1, ITGB5, ITGA2B, IBSP, TNR, DVL1, LAMA2, WNT6, PRKCI, CCND1, SCRIB, DVL3, RELA, TNF, ATP6V0A2, PTEN, ITGA5, MAPK1, COL4A5, ATP6V0D1, CHUK, COL2A1, RBPJ, TNC, NOTCH3, PPP2CA, IFNA6, TSC1, RAF1, CCNA1, ITGB7, ATP6V1B2, PIK3R3, SOS2, RPS6KB2, PIK3CD, RPS6KB1, TERT, UBE3A, WNT1, CREB5, ITGA4, EP300, MX1, HDAC1, UBR4, FZD7, WNT16, TBPL2, TUBG2, PPP2R5C, CREB3L3, COL1A2, ATP6V1G1, COL6A1, CRB3, ATP6V1B1, TICAM1, CDC42, PIK3CB, CCND3, LAMA1, THBS4, ATP6V1C2, MAML3, ATP6V1G2, STAT2, ITGAV, RELN, DLG2, MFNG, IFNA5, CSNK1A1, RBL2, PKM, HEY1, PPP2R2A, IFNA17, PPP2R2C, GNAS, WNT10B, ITGB6, TNXB, COL4A1, PPP2R5D, NOTCH4, PTGS2, HES3, ATP6V1A, TCF7L1, TRADD, CCND2, FZD2, PATJ, RFNG, NFX1, ATP6V1E2, WNT10A, TCF7L2, ATP6V0E1, IFNA2, COL4A3, PPP2R3C, LAMA4, FZD5, PRKACA, IFNA14, PRKACG, TBK1, IKBKG, PIK3R2, ITGB3, ITGA2, EGF, ATP6V0E2, PPP2R5A, HLA-C, NOTCH2, COL9A2
Column: ppat.1012555.s013.xlsx-Viral_infection-Human_papillomavirus_infection

Genes (63): CREBBP, SAMHD1, PPIA, CD4, SUPT5H, SERINC3, FEZ1, CHMP4A, KAT2A, RANBP2, APOBEC3A_B, NELFB, NELFE, ELL3, CCNT1, XPO1, SMARCB1, MAP1A, VPS4A, BICD2, AFF4, ELL2, CDK9, CHMP4B, CXCR4, PIN1, CPSF6, MX1, BST2, MAP1B, CCR5, MX2, NELFCD, ELL, FURIN, TRIM5, TSG101, CPSF7, RAN, TNPO3, VPS4B, APOBEC3B, PSIP1, APOBEC3F, APOBEC3G, MLLT1, SUPT4H1, APOBEC3A, PDCD6IP, SERINC5, APOBEC3H, NELFA, MAP1S, MLLT3, EP300, BICD1, APOBEC3D, APOBEC3C, CHMP6, CCNT2, HGS, NUP153, KAT2B
Column: ppat.1012555.s013.xlsx-Viral_infection-Viral_life_cycle_-_HIV-1

Genes (510): ZNF440, ZNF436, PPP1CC, ZNF585A, ZNF20, ZNF19, ZNF256, ZNF846, EIF2S1, TLR2, STAT1, HLA-DMB, NXF2, ZNF253, ZNF92, ZNF226, ZNF300, ZNF559, ZNF383, ZNF433, IFNA2, PIK3R3, ZNF205, ZIK1, ZNF350, ZFP57, HLA-DPB1, RIGI, ZNF738, ZNF699, TSC2, TAP2, ZNF701, ZSCAN32, ZNF157, DAXX, ZNF765, ZNF415, FADD, ZNF783, ZNF354A, ZNF616, ZNF333, ZNF490, ZNF30, OAS3, SRSF2, ZNF273, ZNF431, ZNF707, ZNF669, ZNF34, ZNF610, ZNF224, IFNG, ZNF28, IFNA14, ZNF778, TRAF6, TSC1, ZFP28, ZNF141, ZNF136, ZNF195, CGAS, FASLG, ZNF558, ZNF135, MYD88, ZNF776, ZNF33B, IFNA17, TNFRSF1A, ZNF83, ZNF675, ZNF442, ZNF25, ZNF850, ZNF284, IL12A, ZNF584, ZNF473, ZNF746, HLA-DOA, ZNF45, ZNF700, ZNF222, ZNF853, ZNF716, ZNF85, ZNF562, BIRC2, ZNF891, MAVS, TICAM1, ZNF275, ZNF567, ZNF304, SRSF8, ZNF337, ZNF627, IFNA7, BST2, EIF2AK2, IRF9, ZNF730, ZNF14, ZNF26, ZNF688, ZNF793, IRF3, IFNA5, ZNF331, IRAK4, ZNF154, ZNF566, ZNF43, ZNF486, ZNF426, POU2F1, C3, ZNF571, ZNF99, ZNF764, POU2F2, C5, PPP1CB, BCL2L1, ZNF600, IL1B, IRF7, PIK3CD, PILRA, POU2F3, ZNF705D, ZNF529, ZNF302, HLA-E, ZNF665, ZNF233, ZNF12, TLR3, TNFSF14, ZNF623, HCFC2, ZNF879, TNFRSF14, ZNF677, TRADD, NFKB1, PIK3R2, ZNF79, ZNF624, CALR, ZNF460, ZNF230, PPP1CA, CCL5, ZFP1, ZNF208, ZNF705A, IFNA13, ZNF347, ZNF814, ZNF761, ZNF234, ZNF597, ZNF765-ZNF761, IKBKG, ZNF729, ZNF33A, ZNF709, STAT2, ZNF160, ZNF454, SOCS3, ZNF559-ZNF177, IL12B, ZFP69, ZNF777, IL6, CASP3, ZNF573, HLA-C, ZNF816, MAP3K7, ZNF492, SRSF5, FAS, OAS2, ZNF544, IFNA4, TYK2, PTPN11, IFNB1, SRSF9, ZNF773, EIF2B5, ZNF875, ZNF8, RBAK, ZNF555, PIK3CA, ZNF880, SRSF6, IFNAR1, ZNF728, HLA-DQA2, ZNF736, TAPBP, ZFP82, JAK2, ZNF90, AKT3, ZNF471, ZNF124, ZNF737, APAF1, TRAF2, ZNF708, EIF4EBP1, ZNF311, ZNF662, ZNF782, CASP9, ZNF229, ZNF713, TAP1, ZNF17, ZNF177, ZNF585B, ZNF461, ZNF439, ZNF479, ZFP90, ZNF649, ZNF792, SRSF3, ZNF114, ZNF790, ZNF763, IFNA6, ZNF823, ZNF605, ZNF343, ZNF98, HLA-F, ZNF658, ZNF780A, ZNF596, EIF2B4, ZNF517, ZNF282, SRSF7, PIK3R1, ZNF221, ZNF251, ZNF589, ZNF180, ZNF845, ZNF74, ZNF527, PIK3CB, ZNF382, SYK, ZNF480, ZNF225, ZNF785, ZNF485, ZNF786, ZNF506, ZNF429, ZNF418, SRPK1, ZNF680, CFP, ZNF620, HLA-DRB1, ZNF626, ZNF235, ZNF766, ZNF829, ZNF354C, ZNF484, ZNF81, NXF1, ZNF93, ZNF718, ZNF805, ZFP92, ZNF888, CHUK, ZNF267, HLA-DRB4, ZNF223, ZNF10, ZNF286A, ZNF586, HLA-DRA, ZNF543, IRAK1, ZNF285, ZNF749, NECTIN1, ZNF41, ITGA5, IFNGR2, HLA-DQB1, ZNF2, ZNF670, ZNF264, CCL2, ZNF681, BID, ZNF607, IFNA1, ZNF257, ZNF780B, ZNF528, ZNF107, AKT1, ZNF727, HLA-DMA, ZNF732, ITGB3, ZNF430, ZFP37, ZNF768, ZNF181, JAK1, ZNF564, EIF2B2, ZNF100, IFNGR1, ZNF7, ZNF184, ZNF599, ZNF568, ZNF189, ZNF841, ZNF578, HLA-DPA1, B2M, ZNF175, BAK1, IFIH1, ZNF443, ZNF546, ZNF791, ZNF836, ZNF248, ZNF611, ZNF133, ZNF470, ZNF569, ZNF155, EIF2AK1, ZNF101, ZNF630, AKT2, IFNAR2, OAS1, ZNF621, TBK1, ZNF510, CYCS, ZNF721, ZNF860, ZNF268, TRAF5, ZNF606, NECTIN2, PDIA3, SRSF1, ZNF561, ZNF317, ZNF398, ZNF551, EIF2AK4, IFNA21, ZNF808, ZNF44, ZNF556, STING1, ZFP14, IFNA8, ZNF354B, ZNF547, NXF3, ZNF726, IFNA16, ZNF582, ZNF614, ZNF169, ZNF200, ZNF254, TP53, IFNA10, ZNF37A, RELA, ZIM3, BCL2, ZNF468, ZNF519, ZNF595, CARD9, BAD, ZNF320, ZNF682, ZNF613, ZFP69B, SP100, ZNF565, IKBKB, HLA-B, LTA, ZNF772, TNF, RNASEL, ZNF525, EIF2B3, ZNF420, ZNF671, ZNF549, ZNF324B, ZNF77, TRAF3, ZNF552, ZNF563, ZNF557, ZNF530, ZNF554, EIF2B1, HLA-G, ZFP30, ZNF227, ZNF416, ZNF324, SRC, ZNF679, ZNF112, HLA-DRB5, ZNF570, BAX, ZNF250, ZNF23, HLA-DQA1, ZNF214, ZNF211, ZNF84, RHEB, ZNF3, ZNF316, HLA-A, ZNF132, ZNF674, ZNF540, ZNF441, HCFC1, ZNF66, BIRC3, NXF2B, LOC122539214, ZNF587, TLR9, ZNF619, ZNF684, HLA-DOB, ZNF735, ZNF667, ZNF417, SRSF4, ZNF432, ZNF514, ZNF724, ZNF799, ZNF676, ZNF714, CD74, ZNF419, ZNF212, ZNF560, HLA-DRB3, ZNF182, CASP8, ZNF404, ZNF425, IKBKE, ZNF717, ZNF615, ZNF813, ZNF534, ZNF689, ZNF550, ZNF91, ZNF334, ZNF283, ZNF577, ZNF57, EIF2AK3, ZNF878, ZNF583, NFKBIA, MTOR, PML, PILRB, ALYREF, ZNF140, ZNF641, ZNF548
Column: ppat.1012555.s013.xlsx-Viral_infection-Herpes_simplex_virus_infection

Paper: PMC11426526 (part 2 of 9)
